Source: Rummagene, which extracts columns of genes from supplementary tables. Genes are given as human symbols even where the study used another organism, and not in the table's order.

Genes (7): GAPDH HPRT1 KLF4 STMN4 UBC MYCN ROBO2
Column: 12885_2017_Article_3978.nxml--Gene
Caption: In vitro samples: Each cell line was seeded at a density of 2 × **1**  List of primers used for qPCR analysisUBCHPRT1GAPDHROBO2STMN4KLF4MYCN

Paper: PMC5755290
